Gene lists read by software from the paper's tables and supplementary files (Rummagene). Names were converted to human gene symbols, whatever the organism studied; row order is not kept.

Genes (35): IL3, IL4, HAVCR1, IL10, FCGR3B, SLC22A4, TNFAIP3, VEGFA, OLIG3, NOD2, MIF, PADI4, IL1A, HLA-C, ITGAV, BTLA, DLG5, STAT4, RUNX1, IL1B, CTLA4, LTA, MS4A1, IL6, TNF, C5, CIITA, FCRL3, IL13, MICA, TNFRSF1B, FCGR3A, IRF5, NFKBIL1, PTPN22
Column: 1753-6561-3-S7-S72.nxml--Gene
Caption: followed a candidate-gene-based approach and selected SNPs belonging to the candidate genes/regions in Table **1**  Candidate genes, associated genes/regions and number of SNPs (#s) in eachTNFRSF1BPADI4PTPN22FCRL3FCGR3AFCGR3BIL10IL1AIL1BITGAVSTAT4CTLA4BTLAIL3SLC22A4IL13IL4HAVCR16p21.3MICAHLA-CNFKBIL1LTATNFHLA-DRVEGFA6q23OLIG3TNFAIP3IL6IRF5C5DLG5MS4A1MHC2TACARD15RUNX1MIF

Paper: PMC2795974
